Source: Rummagene, which extracts columns of genes from supplementary tables. Genes are given as human symbols even where the study used another organism, and not in the table's order.

Genes (20): WDR6, DALRD3, TCTA, QRICH1, NCKIPSD, CD40, HYAL3, FOLH1, GPX1, RBM6, INKA1, CCDC71, P4HTM, SLC12A5, GMPPB, RNF123, NICN1, ARIH2, GRM5, AMT
Column: 41398_2020_1195_MOESM9_ESM.xlsx-Supplementary_Table_9-1_ADHD-Unnamed_6; 41398_2020_1195_MOESM9_ESM.xlsx-Supplementary_Table_9-1_ADHD-Unnamed_7
Caption: of 22 causal SNPs are brain eQTL SNPs in different brain regions (Supplementary Table **9**)  Supplementary Table 9

Genes (6): CTSF, ZDHHC24, DZIP1, BBS1, NPAS4, TRAF3
Column: 41398_2020_1195_MOESM9_ESM.xlsx-Supplementary_Table_9-3_MDD-Unnamed_6; 41398_2020_1195_MOESM9_ESM.xlsx-Supplementary_Table_9-3_MDD-Unnamed_7
Caption: of 22 causal SNPs are brain eQTL SNPs in different brain regions (Supplementary Table **9**)  Supplementary Table 9

Genes (44): TRAIP, RBM6, OR4C13, OR4A47, NR2F1, USP4, IFRD2, NCOA5, BSN, TMEM115, OR4A5, LSMEM2, HYAL1, WDR6, ELMO2, APEH, QARS1, TRIM64C, GPX1, IP6K1, OR4S1, TRIM49B, CAMKV, INKA1, SLC12A5, OR4X2, GNAI2, RBM5, MON1A, PCIF1, CD40, IMPDH2, LAMB2, GNAT1, KLHDC8B, RASSF1, UBA7, P4HTM, NCKIPSD, OR4C5, SLC25A20, CDHR4, UBE2C, FOLH1
Column: 41398_2020_1195_MOESM10_ESM.xlsx-Supplementary_Table_10-1_ADHD-Unnamed_6
Caption: addition, 12 loci showed chromatin interactions with distant genes (Supplementary Fig. 5, Supplementary Table **10**)  Supplementary Table 10

Genes (28): CLCF1, TRAF3, MARK3, CNIH2, AMN, CTSF, LRFN4, MDFIC, ANKRD9, SIPA1, CD248, RAD9A, RCE1, ZDHHC24, CERK, CKB, SLC29A2, FOXP2, SSH3, C11orf86, KDM2A, RGS21, BDNF, PC, BRINP3, RBM4B, HS6ST3, NPAS4
Column: 41398_2020_1195_MOESM10_ESM.xlsx-Supplementary_Table_10-3_MDD-Unnamed_6
Caption: addition, 12 loci showed chromatin interactions with distant genes (Supplementary Fig. 5, Supplementary Table **10**)  Supplementary Table 10

Genes (8): ARB2A, TRAF3, NCOA5, MEGF11, SPTBN2, FOLH1, RBMS3, HS6ST3
Column: 41398_2020_Article_1195.nxml--Cytoband
Caption: of the five neuropsychiatric GWASs of ADHD, ASD, BIP, MDD, and SCZ (Supplementary Table **1**)  Novel genome-wide significant loci from multi-trait joint-analyses of neuropsychiatric disordersIP6K1ATTMEM56RP11-309H21.3, LOC440704

Paper: PMC7820351
